Paper: PMC6861005
Gene lists read by software from the paper's tables and supplementary files (Rummagene). Names were converted to human gene symbols, whatever the organism studied; row order is not kept.

Column: elife-48828-fig2-data1.xlsx-Tim8b_HEK293-Gene_names
Caption: (SLC25A4) and the Phosphate Carrier (SLC25A3) were significantly reduced in hTim9MUT (Figure 2A and **Figure 2—source data 1**)  Label-free quantitiative mass spectrometry on mitochondria isolated from: hTim9MUT, hTim8aKO, hTim8aMUT SH,hTim8bKO and hTim8bKO SH
Genes (908): SCO1, ALDH3A2, DHCR24, FUNDC1, SPATA20, SOD1, MACROD1, CHCHD6, VWA8, ERAL1, MRPL19, TIMM17A, MCUB, PDHX, NDUFS7, COMT, DCAKD, ABAT, MFN2, PHB2, MRPS24, RPIA, ETFA, ALDH5A1, EXOG, PNPO, ADCK1, CCDC51, FASTKD2, PDHB, CEP89, CLPP, BOLA3, TACO1, OGDHL, SHMT1, TEFM, MTCH1, CKMT1A, ACOT9, FASTKD5, NDUFB3, TIMM29, CRYZ, COA3, FDPS, DCXR, SFXN4, CLPX, LETM1, OXSM, MRPL38, ALDH6A1, BCL2L1, DDX28, HIBCH, COXFA4L3, MT-CO2, PPIF, MRPS27, MTCH2, TMEM126A, SLC25A21, POLRMT, DLST, ATP5IF1, DHRSX, MGST1, CMC1, COX18, TOMM40, TARS2, MIX23, UQCC1, ATP5PB, TMEM11, NDUFS8, ATP5PF, MRPS18A, RPUSD3, SSBP1, PPM1K, TAMM41, RPS18, PCBD2, ATP5PD, TMEM70, MRPS28, MRPS5, MRPL50, MCCC1, NARS2, HSCB, ACADL, LYRM4, ISCA1, LDHB, TRMT61B, MRPL16, SUCLG1, XPNPEP3, TXNRD2, TFAM, NGRN, COX7C, SLC25A5, RPS15A, STX17, MRPL12, SAMM50, PDPR, RMND1, NIPSNAP3A, MT-CYB, ACADM, RPL35A, ACADSB, METTL17, BNIP3L, OMA1, MRPL28, MRPL45, AIFM2, CHCHD3, COA6, FDXR, LAMC1, SLC25A20, PDSS1, RPL34, HADHA, COX6C, MTHFD1, ACAD10, VDAC2, DBI, NCEH1, NDUFA13, MTG2, RAB11FIP5, BAX, GPD2, MPV17L2, YBEY, GRSF1, COA7, DAP3, CA5B, DNM1L, UQCRC2, CLIC4, SFXN3, SLC25A40, PI4KA, MCU, COX5B, HTRA2, SLC25A33, LYPLAL1, SLC25A10, ALDH18A1, PTGR3, SPG7, SLC25A4, PTCD2, COX7A2, NDUFB9, FHIT, SPRYD4, FAM185A, NDUFB5, EHHADH, METAP1D, COQ3, BLTP2, CPT1A, UQCRB, NDUFB8, NDUFA10, NDUFA5, HEMK1, ACP6, MT-CO3, CPS1, MTFR1, CCDC90B, ADCK5, RPS14, ABCB7, MTX1, NDUFC1, MIMS1, BNIP3, COX20, MT-ND5, ATP5MG, IMMT, QDPR, NLRX1, FARS2, MMUT, ABCF2, MRS2, RAB24, HSPA9, FPGS, NDUFAF2, C8orf82, DNAJA3, ARL1, NDUFA12, MRPL32, MRPL1, UQCC2, UQCC4, MRPL9, TIMM44, UQCRQ, PHYH, GTPBP10, GFM1, ACOX1, FAHD1, TIMM10B, GLOD4, UQCRC1, DHRS1, MRPS18B, AIFM1, TMEM205, HSD17B4, IDH1, MRPL30, APOO, GATD3, TARS1, ALDH1B1, MIMS2, SLC25A15, MRM1, ARF5, LIAS, ATP5MK, NFS1, SDHAF4, MRPL33, COQ5, NIF3L1, GOT2, GADD45GIP1, TRUB2, GFER, NNT, KGD4, HK2, HINT2, MAVS, IDH3B, MYG1, TRIAP1, HSPE1, COA1, GLS2, P4HB, PTCD1, ETFRF1, NAXD, ISOC2, IDH2, MT-ND1, ATAD3A, MRPS7, DHX30, TTC19, ACSS3, SUPV3L1, MRPL14, SLC25A1, DDAH1, MPST, AKAP1, FASTKD4, GSTZ1, FOXRED1, C15orf61, TMEM186, SDHAF1, LONP1, MRPL41, RARS1, MT-CO1, MMADHC, DUS2, SLC16A1, POLG2, NOA1, BCKDHA, TIMM50, ACSF3, FTH1, MRPS2, MTERF4, LETM2, SLC25A14, SLC25A19, ACLY, PDP2, ECI1, MRPL15, HSDL2, SLC25A3, SLC25A39, APOOL, MRPL2, CISD2, MT-ND2, NDUFA9, MRM3, AK4, OCIAD1, TUBB3, HDHD5, PARK7, RIDA, PRDX4, MRPS21, ATP5MF, MRPL44, PDE12, ATXN2, MTPAP, SNAP29, COMTD1, PXMP2, QRSL1, PEX11B, HK1, SDHAF3, NAF1, MRPL53, AGPAT5, NIPSNAP2, GDAP1, NAXE, EARS2, COX5A, CCT7, GUF1, PCCA, GLS, PRDX2, MRPS14, ARL2, CAT, MDH1, NDUFB1, MRPS23, METTL8, MFF, MCUR1, AGK, MRPL48, NDUFV3, PYCR2, NDUFA6, NUBPL, NDUFAF5, ATPAF2, PDHA1, SUOX, MTHFS, RBFA, PRDX5, TOP1MT, COX16, HIBADH, TMEM143, CISD3, ELAC2, AASS, BOLA1, MRPS34, SLC25A32, MRPL27, COX4I1, IDI1, PITRM1, ALDH1L2, HTATIP2, MRPS11, NDUFS2, TXNRD1, NDUFS3, NDUFAF7, NUDT6, ACSF2, NDUFAF6, NSUN4, BCKDK, ATP5F1D, PHB1, SLC25A17, OXCT1, PMPCB, GRPEL1, SIRT5, SUCLA2, PUSL1, MECR, TFB2M, COX8A, TIMM9, TOMM22, ALKBH1, ECSIT, TWNK, LARS2, CHPT1, BCKDHB, RHOT2, GUK1, MRPS35, MRRF, CISD1, ATP5MJ, ATAD3B, MT-ATP6, MRPL22, MRPS25, IARS2, PNPLA8, MRPL21, TRIT1, COA4, NME6, LACTB, SLC25A11, CARS2, RDH14, DHRS7B, NDUFB7, NDUFV1, COQ6, RSAD1, MTFR1L, MCCC2, COA5, CPOX, LYPLA1, MRPS16, CHCHD5, CYB5R3, PPAT, MRPS33, GAPDH, MRM2, ARG2, CHCHD4, MISO1, PDK2, FAHD2A, PPTC7, PTCD3, NDUFS1, ACO2, ABHD11, PREPL, DBT, EPHX2, PDSS2, MARS2, SLC37A4, FBXL4, MRPL18, MPV17, ARMC10, COQ8B, SLC30A6, PRXL2A, NDUFA2, COQ7, MTX2, PNPT1, TOMM20, AK2, GHITM, CYB5B, NDUFAF1, SCO2, MRPL37, OXNAD1, MRPL52, BID, GSTK1, MRPL39, FDX2, ALDH7A1, MRPL10, ACAD9, D2HGDH, MMAB, NDUFS5, SLC25A13, PDK3, MRPL40, SLC30A9, SLIRP, SUCLG2, MT-ATP8, TOP3A, GLDC, FKBP10, LRPPRC, GRHPR, MRPL13, RMDN3, QTRT1, TIMM13, FKBP8, HSD17B8, SLC25A26, ALDH2, SLC25A36, ACACA, UQCR10, SDHC, ECHS1, HINT3, ACSL1, SARS2, DGLUCY, MSRA, DNAJC11, RAB5IF, COX15, MGST3, MTRF1, GPAM, TIMMDC1, DMAC2L, NDUFS4, NIT1, TRMU, RAB35, PPA2, SLC25A38, CYB5A, FASTKD3, PYURF, THNSL1, COQ8A, TRMT1, COX6B1, VDAC1, RNH1, LYRM1, TRMT2B, HAGH, MTO1, ATIC, HINT1, NME4, DLD, KARS1, NUDT9, MRPL23, STOML2, KYAT3, ATP5F1A, GCDH, MSRB2, IVD, SDHA, TXN2, MRPL58, HADH, TMEM14C, BCAT2, NDUFA8, AFG3L2, PRELID1, MTHFD2, CYCS, DUT, ACSL4, MRPL20, ENDOG, DGUOK, PARL, NDUFAF3, MT-ND3, CPT2, HMGCL, ATP23, GATC, TRNT1, COQ4, DARS2, MRPL46, SHMT2, ACOT7, GPX1, TDRKH, ABCB8, ISCA2, GSTO1, MRPL51, HCCS, HIGD1A, SLC25A28, DECR1, CHDH, ABCD3, TOMM7, PRORP, MCAT, TIMM10, RHOT1, C6orf136, COASY, MTRF1L, NIT2, MTIF2, ALDH1L1, BCS1L, DNAJC19, ACOX3, MUL1, ECI2, CBR3, COQ9, NDUFB4, ETFDH, SLC25A24, NDUFB11, YARS2, DLAT, NME3, GCAT, SURF1, PSMA6, OAT, AARS2, ECH1, ACADVL, ISCU, ACAD8, MT-ND4, MIEF1, PET100, ACAA2, TUFM, NUDT8, MRPL49, SFXN1, NUCB2, NADK2, MRPL4, THG1L, HSPD1, AKR7A2, MRPL42, FIS1, FECH, MALSU1, NSUN3, RPUSD4, MICOS13, SLC25A6, L2HGDH, SYNJ2BP, PTPMT1, ACAD11, PCCB, TMLHE, PACSIN2, IBA57, PRELID3B, SERAC1, ECHDC1, SQOR, CBR4, SDHB, TIMM8A, ACAA1, TMEM177, ATP5F1C, TRMT11, STOM, FLAD1, PISD, PYCR1, MRPL57, NFU1, AK3, ALAS1, SPR, TIMCC, MFN1, NDUFAB1, ACADS, GRPEL2, ADCK2, ALDH4A1, RTN4IP1, GOLPH3, HEBP1, AK6, RCC1L, MRPS26, PTRH2, NDUFS6, SDHAF2, COX6A1, MTFMT, SDHD, POLDIP2, MRPS15, SLC25A22, RARS2, MRPL3, UQCRH, TOMM70, ATP5F1B, PDP1, COX7A2L, GSR, AFG1L, TMEM65, IDH3A, WARS2, TSFM, PMPCA, NIPSNAP1, CCDC127, TXNDC12, DTYMK, NT5DC3, DIABLO, MRPS12, OSGEPL1, LETMD1, MGME1, LONP2, MIPEP, TYSND1, NT5C, NDUFAF4, DHTKD1, COX11, PRDX3, MRPL24, MLYCD, ALDH9A1, TMEM126B, SDR39U1, THEM4, PARS2, SOD2, SPTLC2, MAOA, SLC25A44, VDAC3, NUDT5, PTGES2, OCIAD2, CRAT, SLC25A12, NDUFA11, ACOT13, MRPS10, CROT, GPT2, PET117, METTL15, TOMM34, MGARP, SLC25A16, COX17, SCCPDH, COX19, PRDX6, HSDL1, LYRM7, IDE, MRPS31, PAICS, CS, ACSS1, NUDT19, MRPS18C, PLGRKT, FUNDC2, TST, RMDN1, POLG, FASN, CLPB, ETHE1, NDUFV2, YME1L1, FDX1, OXA1L, NLN, TIMM21, MOCS1, ABHD10, MPC1, BCL2L13, MRPL43, BPHL, ACSM3, SLC25A29, MTIF3, MRPS9, MTHFD1L, MRPS30, MRPS22, RDH13, NDUFA3, ATP5ME, NDUFB6, RPL10A, MRPL17, OGDH, ROMO1, DMAC2, FASTKD1, LIPT2, PUS1, GTPBP6, ACAT1, C1QBP, MICU1, OPA3, SIRT3, MTRES1, AURKAIP1, MTG1, UNG, MRPL34, REXO2, PCK2, ALKBH7, MRPS6, ATAD1, HDHD3, TOMM5, GLRX2, ATP5PO, CLYBL, CHCHD7, TIMM17B, HIGD2A, CMC2, CMC4, AUH, MDH2, SLC25A25, GLRX5, DHODH, HADHB, MICU2, NDUFC2, OXLD1, SND1, EMC2, IDH3G, COXFA4, ABCB10, LYRM2, MRPL55, ATPAF1, MRPL11, ANGEL2, GCSH, SMDT1, GFM2, HSD17B10, PGAM5, GTPBP3, MTFP1, RDH11, TRMT10C, MRPL35, MRPL54, NDUFB10, RAB32, FXN, TFB1M, NDUFB2, NT5DC2, BAK1, PLPBP, MTRFR, FAM162A, SELENOO, MRPS17, GPX4, MPC2, ETFB, TPI1, SFXN2, LACTB2, MRPL47, CHCHD1, PDK1, NDUFA7

Column: elife-48828-fig2-data1.xlsx-Tim8b_SHSY5Y-Gene_names
Genes (711): MTPAP, SLC25A46, OAT, GLOD4, LETM1, TIMM13, RAB35, IDH3G, ROMO1, MRPL32, MRPS15, SFXN1, FTH1, HSPA9, MRPL21, FUNDC2, ALDH1B1, MRPL22, SLC25A12, ATP5F1A, PUS1, NDUFA13, MRPS12, ETFB, TOMM22, ABCB7, MRPS27, HMBS, AK3, LYPLA1, PPA2, ECHDC1, TXNRD2, SARS2, ALDH2, MRPL48, PITRM1, MTHFD1L, NIPSNAP3A, ATAD3A, LRPPRC, MFN1, NAXD, MIX23, NDUFB9, NIPSNAP1, PDK2, ATPAF2, RPS18, CCDC51, RAB32, NDUFV1, POLDIP2, NDUFS1, FASTKD4, IDH2, MRPS18C, SLC25A20, NDUFB6, MRPL14, TXNDC12, AUH, TOMM70, MRPS31, RPUSD4, OCIAD2, BID, NDUFC1, MT-ATP6, LONP1, PCCB, AFG3L2, MRPL3, PDP1, CHCHD1, ETFA, RHOT2, MRPL9, SDR39U1, BDH1, MRPS9, XPNPEP3, ATP5IF1, GATC, GUK1, VWA8, ME1, PARK7, COQ8B, BCKDK, RARS2, COQ5, TIMM8A, MICOS13, NOA1, HADHB, PYCR2, MRPL15, POLG, PPIF, PDK1, PRDX6, TMEM65, NIF3L1, ACADVL, DLAT, FIS1, ACLY, EMC2, HSDL1, ACAD8, HSD17B10, MTHFD1, SURF1, MTFR1L, FASTKD5, MRPS16, PEX11B, CYCS, TIMM10, TOMM40, RPS14, COASY, SOD1, MLYCD, PNPT1, GPT2, SNAP29, MRPL58, GOT2, MTIF3, KYAT3, SUCLG2, KGD4, ABCB6, GPX4, HINT3, ETFDH, MRPS25, ATP5MK, SPR, MLH1, ISCA1, GRPEL1, SLC16A1, PDHB, NDUFA8, PTGES2, MRPL54, NUBPL, TIMCC, MRPS6, ATP5PO, COA1, NDUFA10, DDAH1, GPD2, SOD2, MRPS26, MRRF, NDUFS5, SYNJ2BP, GHITM, MACROD1, TOMM7, ACSL4, DAP3, SDHA, COQ9, FECH, ALDH18A1, SLC25A29, L2HGDH, RPL10A, MIPEP, VDAC1, NUDT9, TFB1M, BCL2L13, MRPS5, NDUFAF3, HDHD5, HSDL2, TIMM17B, SLC25A6, TARS2, MRPL2, TRMT61B, MRPS22, PDSS1, ACOX1, ACSF2, NDUFS4, ACP6, GOLPH3, HIBCH, MCCC1, CISD2, TACO1, FLAD1, MPV17, IDE, CLPP, SCCPDH, SPTLC2, UQCRB, SLC25A19, GFM1, ALDH5A1, FASTKD2, ACOT13, HSCB, GTPBP10, SAMM50, TARS1, ATP5F1D, TRMU, RIDA, TWNK, ACSL1, DHRS4, SLC25A5, MRPL20, HADH, PMPCA, MRM3, ABCF2, PACSIN2, TOP3A, ACOT7, CARS2, MRPL35, LARS2, FOXRED1, NT5C, NDUFB3, NDUFAF4, COA3, PRDX4, GADD45GIP1, DHCR24, NIPSNAP2, DTYMK, MTX1, TIMM21, ABCD1, NDUFS7, ENDOG, NDUFS8, NFU1, PRDX3, MRPS10, ETHE1, MRPL37, NLN, NDUFAF1, EHHADH, MTRES1, MRPL51, RNH1, SFXN3, COX5B, MRPS34, PRDX5, ELAC2, MTFP1, PDSS2, ECI1, DNAJC19, MGME1, NDUFAF7, RHOT1, RDH14, MALSU1, APOOL, NDUFB5, GNG5, DGLUCY, OXSM, RDH13, METTL15, TPI1, CYC1, TIMM10B, DLD, RPL35A, SLC25A11, SLC25A15, PDE12, MRPL24, MRPS17, RPS15A, PDK3, MRPL30, COX8A, NDUFS3, MTHFD2, CPOX, COX17, NDUFB11, ATXN2, MRPL49, PTCD1, MRPL40, MRPS33, AK4, P4HB, MCCC2, SHMT1, HEBP1, MIEF1, PTRH1, NDUFS6, NDUFAF2, STOML2, UQCRH, QTRT1, DBI, MYG1, AIFM1, GTPBP6, LAMC1, C1QBP, DHODH, TIMM17A, C8orf82, SND1, COQ6, MECR, SLC25A22, DMAC2L, SUCLG1, ATP5PD, SPG7, RCC1L, PPWD1, TIMM50, SPRYD4, CHCHD5, ATP5ME, SLC25A4, D2HGDH, NME6, NUDT5, CROT, GSTO1, ISOC2, DARS2, GCSH, PNPO, DDX28, AASS, MRPL55, SLC25A24, FASN, ABAT, TXNRD1, NDUFB10, OGDHL, ECI2, MPST, MIMS2, ARL1, PMPCB, LYRM7, ACSF3, PYCR1, MT-CO3, UQCRQ, MMAB, DHRS7B, MRPL1, ALDH9A1, IDH1, ACACA, UQCRC1, CRYZ, HINT1, COMT, MT-ATP8, REXO2, HIGD1A, TOMM34, NDUFB4, MTG1, COA6, MTIF2, ATP5F1B, GRSF1, CPT2, NARS2, PHB1, MRPL19, SLC25A25, HK1, CLPB, AKR7A2, UQCR10, TOMM5, BOLA3, HTRA2, NIT2, MRPS2, TRMT11, PDHA1, TSFM, YME1L1, MRPL17, PPAT, TRMT10C, ABHD11, RPUSD3, CISD1, MDH2, ACO1, QDPR, MRPS18A, CYB5B, COX11, PGAM5, ACADM, MARS2, MTCH1, GFM2, NDUFB7, MT-CO2, ALDH7A1, QRSL1, SLIRP, MRPL52, COXFA4, AGPAT5, PCK2, COX7A2L, MT-ND4, YARS2, PRDX2, HAGH, TSPO, OXCT1, PSMA6, MRPL57, HCCS, OXA1L, GCDH, MTX2, SLC25A1, CRAT, PDPR, MRPL46, NNT, NADK2, TUBB3, COX5A, EARS2, BPHL, MCAT, AKAP1, RMDN1, TMEM126A, COX6B1, TMEM205, AHCYL1, ECSIT, ISCU, HSPE1, NDUFV3, TOMM20, COA5, ACAT1, IBA57, ACAD9, ATP5F1C, IDH3B, PREPL, SLC25A10, UQCC1, BCKDHB, COX4I1, ATPAF1, GFER, PLGRKT, NDUFA11, BCKDHA, MFN2, BCL2L1, ECH1, TRUB2, ATP5MG, DMAC2, NDUFV2, BAX, NAXE, COA4, COX6C, UQCRC2, FAHD1, CHCHD6, PAICS, MDH1, GPX1, MRPL47, AARS2, CS, PARS2, MGST3, NIT1, MRPS35, ISCA2, BCAT2, ACO2, RARS1, HMGCL, TTC19, PNPLA8, HIBADH, NDUFAB1, MRPS18B, MRM1, NDUFA7, POLRMT, CCT7, MRPL45, TFB2M, AGK, RDH11, MMUT, COQ8A, GSTK1, GTPBP3, MRPL43, MAVS, NDUFA5, ALDH3A2, POLG2, PLPBP, DECR1, TXN2, CYB5R3, CLIC4, MICU2, APOO, NT5DC2, MRPL34, ABHD10, FDXR, NDUFA3, MRPL12, CLYBL, CPT1C, MICU1, ACOX3, PARL, SCO1, HSD17B4, SCO2, TIMM29, KARS1, NSUN4, HADHA, CMC2, BLOC1S1, SLC30A9, PRORP, ATAD3B, AMT, CAT, ARF5, MRPL44, ABCB8, MPC2, IDI1, ATAD1, CPT1A, LONP2, DCXR, MRPL41, OGDH, IARS2, GAPDH, GLDC, TIMM9, HK2, PTCD3, TST, MRPL4, MRPS11, FKBP10, GLRX5, MRPL38, LDHB, NDUFB1, RMND1, ALDH6A1, ARL2, BAK1, CKMT1A, PHB2, ABCD3, ARMC10, HINT2, PRXL2A, GSTZ1, MSRB2, MRPS21, GDAP1, OCIAD1, MRPL42, NUDT19, ECHS1, WARS2, COX15, TAMM41, MIMS1, FAM162A, RMDN3, MRPL10, CHCHD4, ALDH4A1, NUCB2, DIABLO, TIMMDC1, IDH3A, SDHB, MRPL11, MRPS14, NDUFS2, NDUFA9, GRHPR, ATP5MJ, MRPL13, CLPX, ERAL1, ACAA1, SLC25A3, SSBP1, SHMT2, MT-CO1, NFS1, ATP5PF, HIGD2A, MRPS7, GSR, MAOA, BCS1L, GLS, TDRKH, SDHC, TRIAP1, DHX30, ATP5PB, EEFSEC, SUPV3L1, MRPS23, NDUFA2, IVD, MTCH2, TRNT1, ACADSB, PCCA, THNSL1, MCU, MT-ND2, TUFM, COA7, MRPL33, RPL34, MTG2, SLC25A13, MRPL28, PDHX, MRPL39, GRPEL2, MFF, ARG2, NDUFA12, DHTKD1, AK2, DLST, MRPS30, MRPL18, LACTB2, FDX1, HSPD1, FXN, SUCLA2, ATIC, UQCC2, MRPL27, MRPL50, FDPS, CYB5A, MRPS28, TFAM, ACAA2, NRDC, DNAJC11, CCDC90B, MRPL16, TMLHE, MRPL53, CMC1, COQ3, PTRH2, CHCHD3, NDUFB8, NME4, DBT, TIMM44, ACOT9, NUDT2

Column: elife-48828-fig7-data1.xlsx-Glucose_Xlink-T_Gene_names
Caption: assembly factors (Coa4 and Coa7) and one Complex IV subunit (Cox6B1) (Figure 7G and **Figure 7—source data 1**)  Interacting partners of hTim8b in SH-SY5Y cells in glucose versus galactose media
Genes (217): SFXN1, PYCR1, SLC25A5, LETM1, HSP90B1, COX20, MRPL14, ENO1, AIFM1, GSTP1, DHX30, MRPL33, IDH3B, HSP90AB1, ARG1, GFM1, PDHA1, NIPSNAP1, FH, ATP5F1A, ATP5F1B, PTGES2, TIMM50, SLIRP, CKMT1A, NT5DC2, NDUFS1, NDUFB10, SARS2, NDUFA9, HADHB, CLPB, MRPL15, MDH2, YWHAZ, SLC25A25, RPS9, ACAT1, HSPD1, MTX2, HTRA2, MRPL34, OCIAD1, TOMM22, MRPL41, PDHB, ATAD1, CCDC51, SLC25A6, TIMM44, UQCRC2, MACROD1, OPA1, NDUFAF7, COX5A, ATP5F1D, MRPL32, COX5B, TOMM40, GADD45GIP1, RPL10A, HDHD5, IMMT, ATP5PO, CYCS, ATP5ME, TUBB3, DIABLO, HSPA9, COX4I1, ACADM, TIMM8A, PHB1, RPL8, ATP5F1C, CS, PMPCA, TIMM10B, SHMT2, GAPDH, PRDX5, PNPT1, ECH1, ETFB, RPL5, SLC8A3, ATP5PB, MRPL49, IARS2, PRDX2, RDH13, APOO, RACK1, HSPA8, TIMM13, RMDN1, CHCHD4, NME4, HSD17B10, PDIA3, PRDX6, IDH1, YME1L1, TOMM70, APOOL, CHCHD3, COA7, MRPL27, MYH9, COX6B1, TFAM, MRPL47, MTCH2, AK2, HSPE1, SLC25A24, STOML2, CHCHD5, HSPA5, RPS14, NDUFA13, RPL34, TUFM, NDUFS3, RPS18, CLTC, RPL18A, CLPX, LAP3, PRDX1, TTC19, RPL6, PMPCB, RPL3, MRPS14, GPD2, MICU2, RPS8, TRIAP1, RPL35A, PRDX3, LONP1, SSBP1, ME2, SLC25A3, MRPL9, CLIC1, TXNDC12, LRPPRC, HAX1, YWHAE, DNAJC11, SCO2, PGAM5, HADHA, TIMCC, MRPL20, PTS, UQCRH, UQCRC1, SLC25A13, DLD, RPL15, ECI1, NDUFS2, SDHA, C1QBP, ENDOG, STARD7, VDAC1, DLST, SCO1, ACAA2, MRPL19, ALDH2, EEF1G, IDH2, PPIB, OCIAD2, PKM, MRPS5, MRPS33, NDUFA5, MRPL40, PGK1, RPS3, VDAC2, P4HB, SAMM50, TRMT10C, PC, TUBB, ATAD3B, COA4, HCCS, TARS2, YWHAQ, MRPS22, GRSF1, PHB2, MIX23, OAT, MT-CO2, GOT2, TIMM10, TPI1, AFG3L2, TRAP1, TIMM8B, COA6, ALDH18A1, ATAD3A, HNRNPK, ACO2, MRPL30, CPOX, TFB2M

Column: elife-48828-fig7-data1.xlsx-Galactose_Xlink-T_Gene_names
Caption: assembly factors (Coa4 and Coa7) and one Complex IV subunit (Cox6B1) (Figure 7G and **Figure 7—source data 1**)  Interacting partners of hTim8b in SH-SY5Y cells in glucose versus galactose media
Genes (213): RPL15, IARS2, MRPS18A, HTRA2, TRMT10C, OCIAD1, MRPL12, GPD2, VDAC2, TUFM, MRPL40, PYCR1, TIMM44, HSPA5, TRAP1, SUPV3L1, RPL10A, CLPB, MRPL32, CMC1, CYCS, ME2, NDUFS2, MRPS18B, MRPL37, SLIRP, NIPSNAP1, CHCHD3, LRPPRC, HSPA9, SFXN1, STARD7, COX4I1, TRIAP1, PTRH2, TIMM21, COX6B1, ACO2, HCCS, ACADM, NDUFB10, OPA1, RPL3, VPS13A, SLC25A3, TIMM8B, COX6C, UQCRC2, PRDX5, MDH2, VDAC1, CS, UQCRC1, ARGLU1, CALR, TIMM13, MRPL30, MRPS6, GOT2, ATP5PO, TIMM50, FASTKD4, RPL6, ACAT1, MRPL39, HNRNPK, MRPS34, GDAP1, MRPL41, SLC25A1, YWHAZ, HYOU1, CLPX, MTCH2, GADD45GIP1, RPL18A, COX5B, PDHA1, HSPE1, APOO, MTX1, MRPL14, TFAM, MRPL58, CCDC51, MTX2, NIPSNAP2, ENDOG, HADHA, UQCRH, LONP1, CPOX, TIMM8A, SSBP1, PPIF, MTHFD1L, RPS18, MRPL15, CLTC, CHCHD6, MYH10, DHX30, SAMM50, HAX1, MRPS12, AK2, MYH9, NDUFA8, GFM1, ACAA2, SLC25A24, TIMCC, LMAN1, DNAJC11, DLAT, RCN2, OCIAD2, GAPDH, ATP5F1B, MRPL55, DIABLO, DNAJA3, TTC19, DLD, IMMT, RPS14, COA6, AIFM1, SHMT2, PHB2, MRPL27, FH, SUCLA2, HADHB, ALDH2, STOML2, CHCHD4, RPL5, MICU2, TXNDC12, NDUFS5, MRPL24, LACTB, GFER, PMPCA, MICOS10, MCCC2, CKMT1A, MRPS11, P4HB, HSPD1, HSP90AB1, PMPCB, IDH2, VWA8, COA4, SLC25A5, AFG3L2, ATP5F1A, RMDN1, ALDH18A1, MRPL20, SUCLG1, CHCHD5, NDUFS6, C1QBP, PNPT1, PTGES2, AK3, TOMM70, NT5DC2, LETM1, COX5A, PPIB, ATP5F1C, PGAM5, MRPS33, ATAD3A, MRPS9, PRDX3, SCO1, YME1L1, PHB1, PRDX4, COA7, TOMM22, MRPL3, APOOL, MRPL34, IDH3B, MRPS7, SLC25A13, RDH13, PKM, VDAC3, MIX23, ATAD3B, MRPS21, RPS9, GRPEL1, RPL8, HSD17B10, MRPS14, MRPS5, PDIA3, TOMM40, NME4, HSP90B1, PRDX6, SUOX, SDHA, HADH, GLS

Column: elife-48828-fig7-data1.xlsx-Fold_change_3_or_more-T_Gene_names
Caption: assembly factors (Coa4 and Coa7) and one Complex IV subunit (Cox6B1) (Figure 7G and **Figure 7—source data 1**)  Interacting partners of hTim8b in SH-SY5Y cells in glucose versus galactose media
Genes (31): CYCS, SAMM50, DIABLO, PGAM5, ATAD3B, IMMT, ATAD3A, ENDOG, CPOX, COA7, CLPB, SLC25A13, CHCHD3, MTCH2, UQCRH, STOML2, YME1L1, COX4I1, OPA1, TIMM8B, MIX23, DNAJC11, COA6, COA4, UQCRC2, AK2, C1QBP, COX6B1, LRPPRC, TIMCC, CHCHD6

Column: elife-48828-fig7-data1.xlsx-Fold_change_3_or_more-T_Gene_names_1
Caption: assembly factors (Coa4 and Coa7) and one Complex IV subunit (Cox6B1) (Figure 7G and **Figure 7—source data 1**)  Interacting partners of hTim8b in SH-SY5Y cells in glucose versus galactose media
Genes (21): GOT2, CYCS, COA4, IMMT, CHCHD3, CKMT1A, SLC25A13, PHB2, OPA1, PGAM5, PHB1, CS, AK2, TIMM8B, CLPB, COX6B1, ATAD3A, COA7, TIMM13, UQCRH, DIABLO

Column: elife-48828-fig7-data1.xlsx-OXPHOS_fold_change-Unnamed_1
Caption: assembly factors (Coa4 and Coa7) and one Complex IV subunit (Cox6B1) (Figure 7G and **Figure 7—source data 1**)  Interacting partners of hTim8b in SH-SY5Y cells in glucose versus galactose media
Genes (12): COA4, COX4I1, UQCRC2, CYCS, IMMT, TIMM13, COX6B1, TIMM8B, SCO1, COA7, COA6, UQCRH
